Paper: PMC11445378
Source: Rummagene, which extracts columns of genes from supplementary tables. Genes are given as human symbols even where the study used another organism, and not in the table's order.

Column: 41598_2024_Article_73925.nxml-Table_3-All-count_prescription_phenotype
Genes (15): ABHD15, C14orf39, CYP1B1, DIPK1A, EVA1B, EVI5, LSM10, MNMIP1, RPL5, STK40, TAOK1, THRAP3, TP53I13, TSLP, WDR36
